Paper: PMC12712000
Gene lists read by software from the paper's tables and supplementary files (Rummagene). Names were converted to human gene symbols, whatever the organism studied; row order is not kept.

Column: 41514_2025_Article_294.nxml-Table_2-Target
Genes (17): ACLY, ATR, BRAF, BRCA1, CDK1, CDK6, DHX9, DUSP3, MAPK1, MAPK14, PRPF19, PSMB5, PSMD14, RAF1, SENP2, SRC, TYK2

Column: 41514_2025_Article_294.nxml-Table_4-Gene
Genes (23): ACLY, ATR, BRAF, BRCA1, CDK1, CDK6, DHX9, DUSP3, HRAS, MAPK1, MAPK14, MAPK3, MAPK9, MAPKAPK5, PRPF19, PSMB5, PSMD14, RAF1, RPS6KA3, SENP2, SRC, TOP2B, TYK2

Column: 41514_2025_Article_294.nxml-Table_5-Gene
Genes (7): HRAS, MAPK3, MAPK9, MAPKAPK5, PRPF19, RPS6KA3, TOP2B

Column: 41514_2025_294_MOESM1_ESM.pdf-0-FOXM1
Genes (35): FOXO3, FXR1, G6PD, GAPDH, GATA4, GKN1, GLB1, GNG11, GRK6, HDAC1, HDAC4, HIVEP1, HJURP, HK3, HMGB1, HRAS, HSPA5, HSPB2, ID1, ID4, IFNG, IGFBP1, IGFBP3, IGFBP5, IGFBP6, IL1A, ING1, ING2, IRF3, IRF5, IRF7, ITGB4, ITPK1, ITPKB, ITSN2

Column: 41514_2025_294_MOESM1_ESM.pdf-1-TRIM28
Genes (9): TRPM8, TXN, TXNIP, TYK2, UBTD1, USP1, VEGFA, VENTX, WNT16

Column: 41514_2025_294_MOESM1_ESM.pdf-2-SREBF1
Genes (20): SRSF1, STAT5B, STK32C, STK40, SUPT5H, SYK, TACC3, TBX2, TERF2, TERT, TFAP4, TFDP1, TGFB1I1, TLR3, TMSB4X, TNFSF13, TNFSF15, TP53, TP63, TPR
